Paper: PMC10950405 (part 1 of 3)
Gene lists read by software from the paper's tables and supplementary files (Rummagene). Names were converted to human gene symbols, whatever the organism studied; row order is not kept.

Column: mmc1.xls-Supplemental_Data_1-DexSeq_results_Isoform_expression_in_RBM20_-_rat_atria_vs_WT_rat_atria
Genes (2362): AAMDC ABCC5 ABCD3 ABCD4 ABCF1 ABCF3 ABHD6 ABHD8 ABRACL ABTB1 ACAA2 ACAD10 ACADL ACADM ACAT1 ACE ACIN1 ACKR3 ACKR4 ACO1 ACO2 ACOT2 ACOT7 ACOX1 ACP1 ACTB ACTC1 ACTG1 ACTN1 ACTN2 ACTN4 ACTR10 ACTR1A ACTR2 ACTR3 ACYP1 ADAM17 ADAMTS10 ADAMTS7 ADAMTSL5 ADD1 ADIPOR1 ADK ADPRHL1 ADSL AFDN AGA AGAP1 AGAP3 AGPAT4 AHCYL1 AHNAK AIDA AIF1 AIFM1 AIMP1 AIP AJM1 AK3 AKAP1 AKAP11 AKAP13 AKAP7 AKIP1 AKR1A1 AKR1B1 AKT1 AKT1S1 AKT2 AKTIP ALAD ALAS1 ALDH16A1 ALDH1A1 ALDH4A1 ALDH5A1 ALDH9A1 ALDOA ALG12 ALG3 ALG6 ALKBH6 ALKBH7 ANAPC15 ANAPC7 ANK3 ANKH ANKRD1 ANKRD11 ANKRD13A ANKRD17 ANKRD46 ANKRD54 ANKS1A ANO5 ANP32A ANP32E ANXA1 ANXA2 ANXA3 ANXA5 ANXA6 ANXA7 AOX1 AP1B1 AP1M1 AP1S1 AP1S2 AP2A1 AP2M1 AP2S1 AP4B1 APBB1 APBB2 APBB3 APLP2 APMAP APOE APOO APP ARAF ARAP3 ARCN1 ARF4 ARF6 ARFGAP2 ARFGEF1 ARFIP2 ARFRP1 ARHGAP1 ARHGAP21 ARHGAP24 ARHGDIA ARHGDIB ARHGEF1 ARHGEF10L ARHGEF15 ARHGEF3 ARHGEF7 ARHGEF9 ARID4A ARID4B ARL1 ARL16 ARL2 ARL2BP ARL3 ARL4A ARL6 ARL6IP4 ARMC8 ARMCX3 ARPC2 ARPC4 ARPC5 ART3 ASAH1 ASB11 ASB18 ASCC1 ASCC3 ASL ASMTL ASPH ASPSCR1 ASXL1 ATAT1 ATF2 ATG10 ATG16L1 ATG3 ATG4D ATN1 ATOX1 ATP1A1 ATP1B1 ATP5F1A ATP5F1D ATP5MC2 ATP5MC3 ATP5MF ATP5MG ATP5PB ATP5PO ATP6AP1 ATP6V0C ATP6V1B2 ATP6V1D ATP6V1E1 ATP6V1G2 ATXN10 ATXN1L ATXN2L AUH AUP1 AURKA AURKAIP1 AURKC AVEN AZIN1 B2M B3GAT3 B3GNT2 B4GALT5 B4GALT6 BAG6 BAIAP2 BAIAP2L1 BAZ1B BBOF1 BCAP31 BCAR1 BCAS3 BCAT2 BCKDHA BCL7B BCL7C BCLAF1 BECN1 BET1L BFAR BGN BICRA BIRC2 BLMH BLOC1S1 BLVRB BMP4 BNIP1 BNIP2 BNIP3L BOP1 BPTF BRD2 BRD4 BRD8 BRF2 BRMS1 BRWD1 BSCL2 BSG BTBD6 BTD BTF3 BUD23 BUD31 BZW2 C1D C1QA C1QC C1QTNF2 C1QTNF9 C2CD2L C5AR2 CA14 CAB39 CAB39L CABIN1 CACNA1G CAD CADM3 CALCOCO1 CALD1 CALM2 CALR CALU CAMK1 CAMK2G CAMLG CAP1 CAP2 CAPN2 CAPRIN2 CAPZA1 CAPZA2 CAPZB CARD19 CARHSP1 CARM1 CARS2 CASP1 CASP7 CASQ2 CASZ1 CAT CBFB CBR1 CBX3 CBX5 CBX6 CCDC167 CCDC28A CCDC43 CCDC50 CCDC77 CCDC9 CCM2 CCNC CCND2 CCNH CCNL1 CCNT2 CCNY CCPG1 CCSER2 CCT3 CCT6A CCT8 CCZ1B CD163 CD164 CD300LG CD47 CD48 CD55 CD59 CD63 CD74 CD82 CD9 CDADC1 CDC23 CDC37 CDC37L1 CDC42 CDC42EP1 CDC42EP2 CDC50A CDC5L CDCA7L CDH2 CDIP1 CDK10 CDK12 CDK17 CDK2 CDK2AP1 CDK4 CDK5RAP3 CDKAL1 CDKN1C CDV3 CDYL CEBPZ CEBPZOS CELF1 CELF2 CENPB CEP192 CEP63 CEP68 CEP85 CEP95 CETN3 CFAP20 CFAP298 CFAP36 CFB CFDP1 CFH CFL1 CGNL1 CGRRF1 CHCHD3 CHD2 CHD4 CHD7 CHID1 CHMP1A CHMP2A CHMP4B CHN1 CHN2 CHORDC1 CHPT1 CHRM2 CHTF8 CHTOP CHUK CHURC1 CIAO1 CIAO2B CIAPIN1 CIB1 CIDEA CINP CIRSR CISD3 CIZ1 CKMT2 CLASP2 CLASRP CLIC1 CLIC3 CLK1 CLK2 CLK3 CLK4 CLN6 CLPB CLPX CLTA CLTB CLTC CLU CLUH CMC2 CMTM7 CMTM8 CMTR1 CMYA5 CNBP CNIH4 CNOT10 CNOT2 CNOT4 CNPPD1 CNPY2 COA8 COBL COG1 COG4 COG7 COL14A1 COL1A1 COL1A2 COL4A2 COL4A4 COL5A1 COL5A2 COL6A2 COLEC11 COMMD4 COMMD6 COMMD9 COMT COPE COPS7A COPZ1 COQ10A COQ9 CORIN CORO6 COX19 COX4I1 COX4I2 COX5A COX6A1 COX7A2L COX7B COXFA4 CP CPEB2 CPSF4 CPT1A CRELD1 CRIP1 CRIP2 CROT CRYBG3 CRYZL1 CS CSAD CSDE1 CSF1R CSNK1A1 CSNK1D CSNK1E CSNK1G2 CSNK2A1 CSNK2B CSRP2 CSRP3 CST3 CSTF3 CTBP1 CTBP2 CTDP1 CTNNB1 CTNNBL1 CTPS1 CTR9 CTSA CTSC CTSD CTSL CTSS CTTN CUEDC2 CUL1 CUL3 CUL4A CUTA CUTC CXCL12 CXCL16 CXXC5 CYB5A CYB5R3 CYB5R4 CYCS CYFIP1 CYSTM1 CZIB DAAM1 DAD1 DAP3 DAPK1 DAPK2 DAPK3 DARS1 DAXX DAZAP1 DBI DBNDD2 DBP DCAF8 DCLK1 DCN DCTN1 DCTN2 DCTN3 DCTN4 DCTN5 DCTN6 DCUN1D2 DCUN1D5 DDA1 DDR1 DDRGK1 DDX17 DDX19A DDX39A DDX39B DDX42 DDX46 DDX5 DDX50 DEAF1 DECR1 DEK DENND4B DERA DERL2 DES DGCR6 DGKA DGKZ DGUOK DHDDS DHRS1 DHRS11 DHRS7B DHRSX DHX15 DHX30 DLC1 DLD DLST DMD DMPK DNA2 DNAJA3 DNAJB11 DNAJB2 DNAJB5 DNAJB6 DNAJC10 DNAJC15 DNAJC19 DNAJC2 DNAJC4 DNAJC5 DNAJC7 DNASE1L1 DNM2 DNPEP DOHH DOK5 DOT1L DPAGT1 DPH6 DPM1 DPP8 DPP9 DPT DPYSL2 DRC8 DRG1 DST DTNA DTNBP1 DTYMK DUSP11 DUSP22 DUSP3 DYNC1LI1 DYNLRB1 DYNLT1 E2F6 ECE1 ECH1 ECHDC2 ECI1 ECSCR EDC4 EDF1 EDNRA EED EEF1AKMT2 EEF1B2 EEF2 EGFL7 EGFL8 EHBP1L1 EI24 EIF1 EIF2B1 EIF2S2 EIF3A EIF3C EIF3G EIF3H EIF3J EIF3K EIF3L EIF3M EIF4A1 EIF4A2 EIF4E EIF4E2 EIF4EBP3 EIF4G1 EIF4G2 EIF4H EIF5A ELF2 ELK1 ELMO2 ELN ELOA ELOB ELOC ELOF1 ELOVL1 ELP3 ELP6 EMC2 EMCN EMD EMILIN1 ENAH ENO1 ENO3 ENSA ENTPD1 ENTPD4 ENTPD5 ENTR1 ENY2 EPB41L1 EPB41L2 EPC1 EPHX1 ERAL1 ERAP1 ERCC1 ERCC5 ERH ESCO1 ESD ETFB ETFDH ETS1 EVA1B EVA1C EWSR1 EXOC1 EXOSC10 EXT2 EZH1 F11R FABP3 FABP4 FAF1 FAIM FAM131A FAM133B FAM149B1 FAM162A FAM20C FAM220A FAM234A FAM3A FAM3C FAR1 FARS2 FARSA FASTK FASTKD3 FBLN1 FBXL12 FBXL5 FBXO9 FBXW11 FBXW2 FBXW5 FCER1G FCGR2A FCGRT FDFT1 FDX2 FERMT2 FGF12 FGF13 FGFR1OP2 FGGY FHL1 FIBP FIP1L1 FIS1 FKBP10 FKBP14 FKBP15 FKBP1A FKBP2 FKBP3 FKBP4 FKBP7 FKRP FLOT1 FLOT2 FMO2 FN1 FN3K FNBP1 FOXO4 FOXRED1 FPGT FRG1 FRMD5 FSCN1 FSTL1 FTH1 FUBP1 FUBP3 FUNDC2 FUS FUT8 FUZ FXR1 FXYD1 FXYD2 FXYD5 FYCO1 FYN FYTTD1 G3BP1 GABARAP GABARAPL2 GABBR1 GADD45G GALK2 GALNT11 GALNT2 GAPDH GARRE1 GAS6 GATD1 GCDH GDI1 GDI2 GDPGP1 GEMIN7 GFPT1 GGA2 GGCX GHR GIMAP1 GIMAP5 GINM1 GIPC1 GIT2 GJA1 GJC1 GKAP1 GLCCI1 GLE1 GLI4 GLIPR2 GLMP GLOD4 GLRX2 GLRX3 GMFG GMPPA GMPR2 GNAI2 GNAO1 GNAS GNB1 GNB2 GNG12 GNL1 GNPTG GOLIM4 GOSR2 GPANK1 GPAT4 GPBP1 GPCPD1 GPR107 GPR108 GPR137 GPR180 GPRASP3 GPS1 GPT2 GPX4 GPX8 GRB10 GRB14 GRB2 GRIPAP1 GRK6 GRN GRPEL1 GRSF1 GSN GSR GSTA4 GSTM1 GSTO1 GTF2A2 GTF2B GTF2H2 GTF2I GTPBP4 GUCD1 GUK1 H2AZ2 HACD1 HADHA HARS2 HAUS7 HAX1 HBP1 HBS1L HDAC3 HDAC5 HDAC7 HDDC3 HDGF HDGFL2 HDHD2 HDLBP HEMK2 HERC3 HERPUD1 HES6 HEXA HHATL HIBCH HINT3 HIPK1 HK1 HLTF HM13 HMBOX1 HMCES HMG20B HMGCL HMGN2 HMGN3 HMOX2 HNRNPA1 HNRNPA2B1 HNRNPA3 HNRNPAB HNRNPC HNRNPD HNRNPDL HNRNPF HNRNPH1 HNRNPH2 HNRNPH3 HNRNPK HNRNPL HNRNPM HNRNPU HOGA1 HOMER1 HOMER3 HP1BP3 HPF1 HPRT1 HPS4 HRAS HRC HS3ST1 HSD17B10 HSD17B4 HSD17B8 HSD3B7 HSDL2 HSF1 HSF2 HSP90AB1 HSP90B1 HSPA8 HSPA9 HSPB2 HSPB6 HSPE1 HSPH1 HTRA3 HYCC1 HYCC2 IBTK ICA1 ICAM2 ICOSLG IDH2 IDH3B IDH3G IFFO1 IFI27 IFI30 IFI35 IFI44 IFRD2 IFT25 IFT38 IFT43 IFT81 IGFBP4 IGSF1 IKBIP IL2RG IL6ST ILF3 ILK ILKAP ILRUN IMMP1L IMMT INO80C INO80E INPP1 INTS10 INTS11 INTS13 IPO13 IQSEC1 IQSEC2 IRAK1 ISCA1 IST1 ITGB1BP1 ITM2C ITPA ITSN1 IVD JOSD2 JPT1 JRK JTB KANK1 KANK2 KANSL3 KAT14 KAT2B KAT5 KAT6B KAT8 KCMF1 KCNIP2 KCNJ5 KCNQ1 KDM5A KDM5B KEAP1 KGD4 KHDRBS3 KIF2A KIFAP3 KIFC3 KLC1 KLF10 KLF4 KLHDC2 KLHDC3 KLHDC8B KLHL12 KLHL22 KLHL23 KLHL7 KLHL8 KMT2D KMT5A KPNA1 KRCC1 KRTCAP2 KTN1 KXD1 LACTB LAMB1 LAMB2 LAMP1 LAMP2 LAMTOR2 LAMTOR4 LANCL1 LAPTM4B LARP4B LARP7 LAS1L LBH LDB1 LDB3 LDHA LENG8 LEPROT LETMD1 LGALS1 LGALS3 LGALS8 LGALS9 LGALSL LHFPL6 LIG1 LIMD2 LIMS2 LIN52 LIPA LIPE LMAN2 LMAN2L LMF1 LMNA LMO7 LMOD2 LNX1 LONP2 LRIF1 LRIG1 LRRC27 LRRFIP1 LRRFIP2 LSG1 LSM12 LSM14A LSM14B LSM5 LSM7 LSP1 LSS LTBP1 LTBP4 LTBR LTV1 LUC7L LUC7L2 LUC7L3 LUM LY6E LYAR LYSMD4 MACF1 MACROD1 MACROH2A1 MAD2L2 MAF1 MAFG MAGI3 MAGT1 MAN2B2 MAN2C1 MANBAL MAOA MAP2K1 MAP2K2 MAP3K20 MAP3K3 MAP3K7 MAP4 MAP4K4 MAP7D1 MAPK1IP1L MAPK8 MAPK8IP1 MAPKAP1 MAPKAPK2 MAPKAPK5 MARCHF2 MARCHF5 MARK2 MARK3 MARK4 MARS1 MASP1 MAST2 MAT2A MAT2B MAVS MAZ MB MBD3 MBNL1 MBNL2 MBTPS1 MCAM MCCC1 MCCC2 MCEE MCF2L MCM3AP MCRIP1 MCTS1 MDH1 MDH2 MDM4 ME3 MEA1 MEAF6 MECOM MED1 MED12 MED16 MED21 MED24 MED25 MED28 MED7 MED8 MEF2D MEIS1 MEMO1 MESD METAP2 METTL14 METTL17 METTL5 METTL6 MFAP4 MFAP5 MFF MFSD11 MFSD8 MGAT1 MGP MGST1 MGST3 MIA3 MICAL2 MICAL3 MICU1 MIEN1 MIER1 MIGA2 MINDY1 MINK1 MIS12 MKRN1 MLF1 MLIP MLLT10 MLX MMADHC MNAT1 MOAP1 MOB1A MOB4 MORC2 MORF4L1 MORF4L2 MOSMO MOSPD2 MPC1 MPHOSPH8 MPI MPRIP MPV17 MRAS MRPL1 MRPL10 MRPL14 MRPL15 MRPL16 MRPL17 MRPL23 MRPL27 MRPL30 MRPL35 MRPL36 MRPL37 MRPL38 MRPL39 MRPL48 MRPL51 MRPL55 MRPL9 MRPS14 MRPS18B MRPS18C MRPS24 MRPS27 MRPS30 MRPS5 MRPS7 MSC MSI2 MSN MSRB3 MTCH2 MTMR2 MTRES1 MTREX MTRR MTUS1 MTUS2 MTX2 MUTYH MVB12A MXD4 MXI1 MXRA8 MYADM MYBPC3 MYCBP MYH6 MYH9 MYL12A MYL3 MYL4 MYL6 MYLK3 MYO18A MYO1C MYOM1 MYOM2 MYORG MYOZ2 MYOZ3 MYSM1 MYZAP N4BP2L2 NAA35 NAA60 NABP2 NACA NADK NAGK NAP1L1 NAPA NAPG NAV2 NBR1 NCAM1 NCBP2 NCK1 NCOA1 NCOA4 NCOA5 NCOA6 NCSTN NDEL1 NDRG2 NDUFA2 NDUFA3 NDUFA7 NDUFA8 NDUFA9 NDUFAF4 NDUFAF7 NDUFB2 NDUFB3 NDUFB4 NDUFB6 NDUFC1 NDUFS1 NDUFS4 NDUFS5 NDUFS7 NDUFV1 NDUFV2 NDUFV3 NEBL NECAP2 NECTIN2 NEDD4 NEDD4L NEDD9 NEK7 NELFA NELFCD NEXN NFE2L1 NFIA NFIC NFKBIA NFKBIB NFX1 NFYC NGDN NHERF2 NIN NIPBL NIPSNAP2 NISCH NIT1 NIT2 NKIRAS2 NKTR NME1 NMT1 NNT NOL3 NOP14 NOP53 NOP58 NOSIP NPDC1 NPEPL1 NPM1 NPPA NPPB NPR3 NPTN NQO1 NR1D1 NR2C2AP NR2F2 NR3C1 NRAS NRBP1 NRF1 NRM NRP1 NRXN2 NSF NSFL1C NSMCE1 NSMCE2 NT5C2 NT5C3A NTMT1 NTPCR NUBPL NUCB1 NUCB2 NUCKS1 NUCLEOLIN NUDC NUDCD3 NUDT21 NUDT3 NUDT4 NUDT5 NUDT7 NUMA1 NUP37 NUP54 NUP98 NUTF2 NXF1 NXN OARD1 OAZ1 OAZ2 OBSL1 OCEL1 OCIAD1 ODF2 OGA OGFR OGT ORMDL1 OS9 OSBPL5 OSBPL6 OSBPL9 OSCP1 OSGEPL1 OSTF1 OTUB1 OXA1L OXCT1 OXNAD1 P2RX4 P3H4 P4HA1 P4HA2 P4HB PABIR2 PABPC1 PABPC4 PABPN1 PACSIN2 PACSIN3 PAFAH1B2 PAIP1 PAK2 PALM PAM PAM16 PAN2 PANK1 PANK2 PAOX PAPOLA PAPSS1 PAQR8 PARD3 PARK7 PARL PARM1 PARN PARP3 PARP6 PARVA PATZ1 PAXX PBX1 PBX3 PBXIP1 PCBD1 PCBP2 PCCB PCDH7 PCDHGA7 PCED1A PCM1 PCMTD1 PCNT PCOLCE PDCD4 PDCD6 PDCL3 PDE4DIP PDGFA PDGFRB PDHB PDIA6 PDK2 PDLIM3 PDLIM5 PDLIM7 PDP1 PEBP1 PECAM1 PEDS1 PET100 PEX13 PEX16 PEX19 PEX2 PFDN1 PFDN2 PFDN5 PFN1 PGD PGLS PHAX PHF1 PHF2 PHF23 PHF3 PHF5A PHLDB1 PHOSPHO2 PHRF1 PHYHD1 PHYKPL PI16 PI4KB PIAS2 PICALM PIGC PIGF PIGK PIGP PIGU PIN1 PIN4 PINK1 PISD PITHD1 PITPNM2 PITRM1 PJA1 PJA2 PKHD1L1 PKM PKN3 PKNOX2 PLA2G5 PLA2G6 PLAAT3 PLCB4 PLCD1 PLEKHA5 PLEKHA6 PLEKHA7 PLEKHF1 PLIN2 PLPP7 PLSCR3 PMEPA1 PMM2 PMPCB PMS2 PMVK PNKD PNN PNPO PNRC2 POGZ POLD2 POLL POLR1D POLR1H POLR2D POLR2E POLR2G POLR2H POLR3K POMP PON2 POPDC2 POR PPA1 PPARD PPDPF PPFIA4 PPFIBP1 PPFIBP2 PPIF PPIH PPIL2 PPIP5K2 PPP1CC PPP1R10 PPP1R12A PPP1R21 PPP1R3C PPP1R7 PPP2CA PPP2R1B PPP2R2A PPP2R3A PPP2R5C PPP3CC PPP4R2 PPP5C PPT2 PQBP1 PRCP PRDX2 PRDX4 PRDX5 PRDX6 PREPL PRKACA PRKAR1A PRKD3 PRMT1 PRNP PROS1 PRPF18 PRPF19 PRPF3 PRPF31 PRPF39 PRPF40B PRPF6 PRPSAP1 PRR13 PRR3 PRRC2A PRRC2C PRRT1 PRRT2 PRSS23 PRTFDC1 PRXL2C PSAP PSIP1 PSMA2 PSMA7 PSMB1 PSMB10 PSMB3 PSMB9 PSMC1 PSMC3 PSMC5 PSMC6 PSMD11 PSMD12 PSMD13 PSMD14 PSMD4 PSMD7 PSME1 PSME3 PSMG1 PSMG2 PSPC1 PTBP1 PTCD3 PTDSS1 PTGES3 PTGES3L PTGR2 PTK2 PTP4A2 PTP4A3 PTPA PTPN12 PTPN2 PTPN6 PTPRG PTPRM PTTG1IP PUF60 PUM1 PXDC1 PXN PXYLP1 PYCR3 PYGB PYGM PYROXD1 QARS1 QSOX1 R3HDM4 RAB11A RAB11B RAB11FIP3 RAB11FIP5 RAB13 RAB18 RAB1A RAB28 RAB29 RAB34 RAB4B RABEP1 RABGAP1 RABGAP1L RABGGTB RAC3 RACK1 RAD23B RAD50 RAD51D RAE1 RAF1 RAI2 RALA RALBP1 RAMP1 RANBP3 RANGRF RAPGEF3 RAPH1 RASA3 RASGRP3 RASIP1 RASSF1 RBFOX1 RBFOX2 RBIS RBM10 RBM14 RBM15B RBM26 RBM28 RBM3 RBM33 RBM39 RBM42 RBM4B RBM5 RBM7 RBMS1 RBMS2 RBPMS RC3H2 RCAN1 RCHY1 RCSD1 RDX RELA REPS1 RER1 RESF1 RETREG2 RETSAT REXO2 RFXANK RGL2 RGS3 RHBDD1 RHOA RHOC RHOG RHOJ RIGI RILPL1 RIOK3 RIPOR1 RIPOR2 RMDN1 RMDN3 RMI1 RNASE4 RNASEK RNF126 RNF135 RNF139 RNF14 RNF146 RNF149 RNF167 RNF170 RNF185 RNF187 RNF31 RNF34 RNF6 RNF7 RNF8 RNH1 RNMT RNPC3 RNPS1 ROCK2 RP9 RPAP3 RPE RPF1 RPF2 RPGR RPL10A RPL11 RPL12 RPL13 RPL14 RPL18 RPL18A RPL19 RPL21 RPL22 RPL22L1 RPL23 RPL23A RPL24 RPL31 RPL35 RPL38 RPL4 RPL5 RPL7A RPL8 RPN2 RPP14 RPP38 RPS11 RPS12 RPS13 RPS14 RPS15 RPS16 RPS17 RPS18 RPS19 RPS21 RPS24 RPS25 RPS27 RPS3 RPS3A RPS4X RPS5 RPS6 RPS6KB2 RPS9 RPSA RPUSD4 RRBP1 RRP1 RRP7A RSAD1 RSL24D1 RSRC2 RSRP1 RTF1 RTN2 RTN3 RTN4 RTRAF RUSC1 RUSF1 S100A10 SACM1L SAFB SAFB2 SAR1A SARNP SARS1 SBDS SCAF11 SCAMP1 SCAMP2 SCARF1 SCHIP1 SCMH1 SCN1B SCNM1 SCOC SCP2 SCPEP1 SDCBP SDF2 SDF4 SDHAF2 SDHB SDHD SDR39U1 SEC13 SEC14L1 SEC16A SEC31A SEC61A1 SEC61A2 SEC63 SELENOS SEMA4D SEPTIN11 SEPTIN2 SEPTIN4 SEPTIN9 SERBP1 SERF2 SERINC3 SESN1 SETD1B SETD4 SETD5 SETDB1 SETDB2 SF1 SF3B2 SF3B4 SFPQ SFR1 SFT2D1 SFXN1 SGCA SGCB SGCE SGF29 SGK1 SGMS1 SH3BGR SH3GL1 SH3GLB1 SHB SHISA4 SIAH1 SIN3B SIRT2 SIRT3 SIVA1 SKI SKIC8 SKP1 SLAIN2 SLC11A2 SLC25A11 SLC25A12 SLC25A13 SLC25A17 SLC25A19 SLC25A22 SLC25A23 SLC25A29 SLC25A39 SLC26A6 SLC2A1 SLC2A4 SLC30A6 SLC30A9 SLC35A1 SLC35A2 SLC35A4 SLC35B1 SLC39A13 SLC39A14 SLC44A1 SLC44A2 SLC48A1 SLC61A1 SLC66A2 SLC68A1 SLC6A8 SLTM SLX1B SMAD7 SMAP1 SMARCA2 SMARCA5 SMARCAD1 SMARCC1 SMARCD2 SMARCD3 SMARCE1 SMC4 SMCO4 SMIM11 SMIM12 SMIM7 SMNDC1 SMPD2 SMTN SMYD1 SNCA SNF8 SNRNP27 SNRNP35 SNRNP48 SNRNP70 SNRPB SNRPB2 SNRPD2 SNX1 SNX13 SNX14 SNX15 SNX9 SOCS2 SOCS5 SON SORBS1 SORBS2 SP100 SP3 SPARC SPATS2L SPEG SPG21 SPIN1 SPNS1 SPOCK2 SPOP SPOUT1 SPPL2A SPR SPRED1 SPRY1 SPSB2 SPSB3 SPTBN1 SQSTM1 SREBF1 SRI SRP14 SRP68 SRPK2 SRPRA SRRM1 SRRM2 SRSF10 SRSF3 SRSF4 SRSF5 SRSF6 SRSF7 SRSF9 SSB SSBP2 SSNA1 SSR1 ST3GAL4 ST3GAL5 ST6GAL1 ST7L STAG1 STAG2 STAP2 STARD10 STARD3NL STARD7 STAT4 STAT5B STK16 STK24 STMN1 STX12 STX18 STX4 STX5 STXBP1 SUB1 SUCLG1 SUGP1 SUGT1 SULF2 SUMO1 SUN1 SUPT20H SUPT3H SUPT4H1 SUPT5H SURF4 SUSD6 SVIL SWAP70 SYAP1 SYMPK SYNC SYNCRIP SYNE1 SYNE2 SYNGR2 SYNJ2BP SYNPO2L SYTL2 SZRD1 TACC1 TACC2 TAF11 TAF12 TAF3 TAF9 TAGLN TAGLN2 TALDO1 TANGO2 TANK TAOK2 TARBP2 TARDBP TATDN1 TATDN2 TBCCD1 TCEAL5 TCEAL9 TCERG1 TCF25 TCF3 TCN2 TCTN2 TECR TEF TEFM TESC TEX264 TEX30 TF TFPI TGFB1I1 TGFB2 TGFBR2 TGIF1 THAP7 THOC1 THOC2 THOC5 THOC7 THRA THTPA THYN1 TIAL1 TIMM50 TINF2 TIPE2 TJP1 TKT TLE5 TLK1 TLN2 TM2D2 TM4SF1 TM6SF1 TM9SF1 TM9SF2 TMA7 TMBIM6 TMCO1 TMED1 TMED2 TMED9 TMEFF2 TMEM109 TMEM126A TMEM134 TMEM143 TMEM147 TMEM150A TMEM183A TMEM184B TMEM200B TMEM208 TMEM219 TMEM237 TMEM248 TMEM256 TMEM259 TMEM260 TMEM33 TMEM38A TMEM44 TMEM50A TMEM59 TMEM65 TMEM97 TMOD1 TMPO TMUB2 TNFAIP8 TNNC1 TNNI3 TNNI3K TNNT2 TNPO3 TNRC6A TNRC6C TNS2 TOE1 TOM1 TOMM34 TOMM7 TOP1 TOR1AIP2 TP53 TPD52L1 TPM1 TPM2 TPM3 TPM4 TPMT TPP2 TPRA1 TPRG1L TPRKB TPT1 TRA2B TRAF3IP2 TRAF7 TRAK1 TRAK2 TRAPPC12 TRAPPC13 TRAPPC2 TRAPPC2L TRAPPC4 TRAPPC5 TRAPPC6B TRDN TRIM27 TRIM32 TRIM37 TRIM39 TRIM41 TRIM5 TRIM54 TRIM55 TRIOBP TRIP10 TRIP12 TRIP6 TRMT10B TRMT1L TRNAU1AP TRNT1 TRPM7 TSC2 TSC22D1 TSC22D4 TSEN15 TSG101 TSLIG3C TSPAN3 TSPAN4 TSPAN6 TSPAN9 TTC13 TTC14 TTC17 TTC3 TTC33 TTC7B TTN TUBA1B TUBGCP3 TWF2 TXN2 TXNDC15 TXNDC5 TXNL1 TYMS U2AF1 U2AF1L4 U2AF2 UBA1 UBA7 UBAP2 UBAP2L UBC UBE2A UBE2B UBE2D1 UBE2D3 UBE2E3 UBE2G1 UBE2G2 UBE2I UBE2J2 UBE2K UBE2L6 UBE2M UBE2V1 UBE2V2 UBE4A UBE4B UBL7 UBR2 UBR5 UBTD2 UBTF UBXN1 UBXN4 UCHL3 UCHL5 UCKL1 UFD1 UFL1 UGP2 UIMC1 UNC119 UNC45A UPF2 UPF3B UQCC5 UQCRB UQCRH URI1 USE1 USF2 USP14 USP19 USP21 USP34 USP36 USP4 USP47 USP5 UTY UXS1 VAMP3 VAPA VCAM1 VCAN VDAC1 VDAC2 VDAC3 VEGFA VEGFB VEZF1 VGLL4 VIPAS39 VKORC1L1 VLDLR VMA22 VMP1 VOPP1 VPS13A VPS13C VPS25 VPS26B VPS26C VPS29 VPS36 VPS45 VPS52 VPS72 VTA1 VWA5A VWF WARS2 WBP1 WBP11 WBP1L WBP4 WDR18 WDR20 WDR36 WDR45 WDR48 WIPF3 WIPI1 WIZ WNK2 WSB2 WTAP XBP1 XIRP1 XIRP2 XPNPEP1 XPO1 XPO6 YBX3 YEATS4 YIF1A YIPF4 YME1L1 YPEL2 YPEL3 YPEL5 YTHDC1 YTHDF2 YWHAE YWHAH YWHAQ YWHAZ YY1 ZBTB1 ZC3H11A ZC3H14 ZC3H15 ZC3H7B ZC3H8 ZCCHC17 ZCCHC7 ZCRB1 ZDHHC13 ZDHHC16 ZDHHC18 ZDHHC3 ZDHHC4 ZFAND3 ZFAND5 ZFAND6 ZFTRAF1 ZFYVE21 ZHX2 ZHX3 ZMIZ2 ZMYM3 ZMYND11 ZMYND8 ZNHIT1 ZNHIT6 ZNRF1 ZPR1 ZRANB2 ZSCAN12 ZSCAN26 ZWINT
